Paper: PMC8026505
Gene lists read by software from the paper's tables and supplementary files (Rummagene). Names were converted to human gene symbols, whatever the organism studied; row order is not kept.

Column: v1.xml-Table_1-Gene
Genes (9): PAX8, PAX9, PAX3, PAX4, PAX7, PAX5, PAX6, PAX2, PAX1
